Paper: PMC6931001
Source: Rummagene, which extracts columns of genes from supplementary tables. Genes are given as human symbols even where the study used another organism, and not in the table's order.

Column: CTI2-8-e1100.nxml--Reagent
Caption: Opal polymer HRP, Opal TSA amplification, washing steps and DAPI counterstain was performed (Table **1**)  Reagents used for mIHCCD4CD8SOX10FOXP3CD103CD3Opal Polymer HRPDAPIOpal 7‐colour IHC Kit
Genes (5): ITGAE SOX10 CD8A FOXP3 CD4
